Source: Rummagene, which extracts columns of genes from supplementary tables. Genes are given as human symbols even where the study used another organism, and not in the table's order.

Genes (20): ACOX1, ACOX2, ACTA2, ATF3, ATF4, CALR, CCN2, COL1A1, CPT1A, CPT2, DDIT3, FGF2, FN1, GAPDH, HSP90B1, PDGFB, PPARG, PPARGC1A, TGFB1, XBP1
Column: 41419_2021_3850_MOESM1_ESM.docx-0-Gene
Caption: RNA was isolated from harvested cells and kidneys using Hipure Total RNA mini kit (R4**1**)  supplementary data

Paper: PMC8175732
